Paper: PMC6435273
Gene lists read by software from the paper's tables and supplementary files (Rummagene). Names were converted to human gene symbols, whatever the organism studied; row order is not kept.

Column: v1.xml-Table_3-Gene
Genes (6): ARID1A, ARID2, AXIN1, CTNNB1, TP53, UBE3C
